Paper: PMC7474249
Source: Rummagene, which extracts columns of genes from supplementary tables. Genes are given as human symbols even where the study used another organism, and not in the table's order.

Column: main.nxml--α
Genes (6): C2 C3 C4A C5 CD1A CD1D
